Paper: PMC6930203
Gene lists read by software from the paper's tables and supplementary files (Rummagene). Names were converted to human gene symbols, whatever the organism studied; row order is not kept.

Column: 41598_2019_Article_55829.nxml--Target
Caption: cDNA was synthesized from **1**  Primers used for real-time PCRINHBAINHATGFBR3CYP17A1INSL3ACTB
Genes (6): TGFBR3, INHA, INHBA, INSL3, CYP17A1, ACTB
